Gene lists read by software from the paper's tables and supplementary files (Rummagene). Names were converted to human gene symbols, whatever the organism studied; row order is not kept.

Genes (10): CXCL9, IL10, OSM, CCL8, IL3, CCL7, IL1A, IGF1, IL15, IL1B
Column: 41467_2025_57334_MOESM7_ESM.xlsx-Figure_1-Figure_1a

Paper: PMC11871226
